Paper: PMC9708595 (part 11 of 25)
Source: Rummagene, which extracts columns of genes from supplementary tables. Genes are given as human symbols even where the study used another organism, and not in the table's order.

Column: 41380_2022_1621_MOESM2_ESM.xlsx-S1-gene_sets-endothelial-mural
Caption: All **1**  Supplementary tables
Genes (1598): ZIC2, EID3, ACKR2, DDIT4L, PIEZO1, SEPTIN1, ADAM17, RBPMS2, STON1, CPB2, GRK5, HEG1, FILIP1, CAV1, SMOX, EMID1, TNFAIP3, PARP9, CCN4, SOCS1, CNN2, PPARD, KERA, SOCS3, ADH1C, SLC13A1, IFITM3, RAMP2, ITM2A, CYTIP, SMIM5, RHBDF2, TNFRSF14, CIMAP1B, CDKN2C, ADAMTS1, PTPRB, FUT2, ITGB5, RINL, MCUR1, LY75, TFAP2A, PPP1R3B, TNFRSF19, CASQ2, ADM, PTPRM, TRIL, CXCL2, SLC22A7, PPP1R15A, PARP4, ERBB2, TIMP1, SLC38A5, PREX2, CTSW, GULP1, PPEF1, REEP3, GPR146, ISM1, BIRC3, CCDC68, UTP14C, ASCL2, TBC1D2B, RDH5, GIMAP6, TICAM1, ABCC9, TTC32, OLFML2B, DISP1, TGFBR3, H3C4, SLC7A5, DNASE1L1, POGLUT3, HIGD1C, PLEKHG1, EDN3, GARIN1A, RAB20, TSPAN4, LSR, KSR1, DOCK1, ACTN4, SAT1, P2RX1, NR1D1, KCNJ14, SLC44A2, TBC1D2, PIEZO2, FCHO2, UBA7, KLHL30, ASAH2, HTRA3, AMOT, GCNT3, SLC2A4, ADGRL4, HMCN1, ERP27, DLC1, BCHE, LATS2, INSL3, RASSF9, ISYNA1, PIM1, SAMHD1, CEP85L, RBMS1, ST8SIA6, FOXS1, S1PR3, LIMS2, IL6, NAMPT, MALL, CCN2, LIMA1, CFLAR, TMEM204, NTN4, NOD1, SCGB3A1, SCUBE2, MFGE8, NAT1, PAPPA2, HLX, ESAM, SLC25A43, RBPMS, TGFBR2, OCLN, COL4A2, PKN3, HYAL1, LDLRAP1, ITPR2, SLC7A1, HSD17B11, BCL2L11, PAQR5, MYBPC3, NRP1, ACTC1, PARP14, PCDH1, BAK1, GBP4, MTMR11, VAMP3, PGM5, STARD8, OR51E2, MOB3C, MRGPRF, TMPRSS4, ADGRG3, CLIC1, HSPA1L, FOXO1, FES, FGFBP1, SEMA3C, RASL11A, ARID5A, IRF9, HSPB7, RGS3, NOTCH4, RNF223, TBX2, SH3TC1, HIC1, PIK3R5, FOXQ1, FYCO1, HAPLN3, PCDHGA1, FKBP10, PLOD1, FAM111A, KDR, TRIM14, VEGFC, SLCO1B3, KLK7, SIX5, DECR1, CLIC5, MYO1B, USP26, ITGA10, KCNMB1, RHBDF1, CES4A, SERPINH1, CDC50B, TANC1, ADGRG6, HHEX, TSPO, G0S2, SNAI2, ANXA11, TPCN1, CRHR2, TNFRSF1B, PDGFD, NIBAN1, PTPN14, PALMD, NEDD9, FBLN5, FAM124B, TBX15, POLL, UCP2, MITD1, NT5DC1, BGN, PARP10, CR1L, MYO1C, STAT6, DIPK2B, CIITA, NRARP, WFDC1, DGKA, C1QTNF7, ATP6V0E1, DLL4, CA4, TEAD4, FADD, KCNK7, SPTA1, MOSPD1, CPD, IL36R, STK24, IRAG1, SHROOM1, CEBPD, CSF1, ARR3, NKD1, P2RY14, ZFP42, ESYT2, B4GALT1, PHKG1, CASKIN2, GIT2, ROBO3, MYOM1, SPARC, RHOBTB1, NMI, TMEM37, ACKR3, C16orf89, VWA1, ITPRIP, WTIP, S100A13, HTRA4, ANKRD33B, CNN1, SGMS2, MACF1, PLEKHG3, PTH1R, TBXA2R, ID3, MDFI, AKAP13, ICAM4, PLCB3, CLCNKA, ITGA4, CFHR1, TIPE1, PLIN3, MGAM, IGFBP7, CAPN12, PRRG4, MAMDC2, KRT84, FBXL8, BHLHE40, NHERF2, CYBA, SLCO1A2, IFNAR2, OR2H1, CSRP2, USP43, VRK2, NOXO1, MUTYH, SCARF2, AOC3, AMOTL2, TXNIP, HMG20B, TTLL10, S100A4, C1orf54, CFAP47, PDE4C, SOD3, DPP4, MAP3K1, ATP11C, RDM1, FHL3, TMTC2, PLG, ELK4, EIF2AK2, TEX44, GPER1, FOSL1, ARHGAP10, DUSP5, TMEM184A, DPPA2, CRISPLD1, PSMB9, SMPDL3A, BSG, OPN1SW, PTGFRN, AJUBA, GIMAP1, ADAMTSL2, LTBP1, LMO2, SORBS2, NR4A1, XAF1, ACVRL1, RHOJ, MAP3K6, CLDN6, VIPR1, TAAR2, IQGAP1, EQTN, MYL9, ICAM2, SAV1, IER2, LRRC8B, SEPTIN4, PIGB, CCRL2, LAMC1, TNFRSF12A, MR1, NFKB1, ESRP1, TEK, TMEM88, TRIM21, SERPINB9, GBP5, KLF6, FLT1, THUMPD2, EBF1, BAG3, ADAMTS14, TMC6, LCP2, NRIP2, CMTM8, TIMP3, DBX2, FOSB, RNF135, CRLF2, MICAL1, FANCF, HBEGF, MOCOS, C17orf67, ZNFX1, TMOD3, DDX60, EHD2, TMEM184B, TM6SF1, IL6ST, INHBE, ZNF93, LPCAT3, APOL6, C16orf54, EMP3, BATF, LOX, ST6GALNAC2, SPOCK2, ZNF366, SLC46A3, ADAMTS9, LY9, DENND3, GRAP, LPP, PCDHGA6, CARD6, TRIB1, SLC8B1, SFN, PTPRQ, ZFP69, PERP, KLHDC7A, FAM110D, CYTL1, CLIC4, DES, SH2D7, SLC30A1, CPNE3, EDNRA, CD40, CPED1, TNXB, SMURF2, IL13RA1, HIPK3, IL2RG, SH3TC2, SNAI1, ITGA8, ERAP1, EGFL7, HADH, JUNB, TMEM179B, ID1, TGFB1I1, QPRT, BTBD7, EFCAB3, DHRS11, NEU3, TMEM89, SAMD9L, HES1, IL15RA, ADGRD1, ZNF595, TNFSF13, TRIP10, PALLD, AGTRAP, FXYD1, SPTY2D1, PRDM9, SLC16A2, GSTM1, SLC16A1, CPT2, SYNM, IL15, TTC12, SACK1A, NFKBIE, MYO1E, TIFAB, MYO1D, ZIC3, CASP7, IFRD1, PRKCH, DUSP6, OSGIN1, BMP5, SFSWAP, CD248, PCDHGA2, RFX8, MFSD2A, FOXC2, KIF16B, PDGFB, IGSF5, CEP76, PROSER2, SUSD5, H4C15, PAX4, PTTG1IP, GEM, SAMSN1, TRABD2B, ADAMTSL5, CCNL1, IL6R, MOB2, PTBP1, C1orf115, TDRP, PPP1R3G, KLHL4, KCNJ8, ANO6, PTGIS, VGLL4, THBD, RGN, CLEC12A, HEYL, NOX4, APCDD1, USHBP1, IGF1R, ST8SIA4, TSPAN12, PRKAB1, PLEKHH3, PROCR, HMGCS2, KLF2, UNC5B, EXOC3L1, RAP1B, CFH, MMP25, MAML1, CD2AP, EFNA1, ARHGAP25, MPZL3, PRSS55, SYDE1, GPRC6A, PSMA8, SLC7A10, XIRP1, MICB, SEPTIN10, CSGALNACT1, AHNAK, DAAM2, SMOC2, TTYH2, CFAP57, FOXO4, CD34, FN1, ERG, SARDH, RBM20, C8orf58, SLCO2B1, MAFF, SLC52A3, GIMAP8, ACY3, ACTG2, SGCA, NAGPA, TRIM16, RCN3, SYNGR2, SMPDL3B, LEF1, CMTM6, FMO1, ZNF787, MYH11, HILPDA, CD59, TCF7L1, ZBTB42, ICAM1, RASIP1, HSPB1, RGCC, LHFPL2, PEAK1, TMEM255B, IRF7, ABCC6, LBR, PRDM1, KCNJ15, AGPAT2, PDE3A, PTGES, ABHD2, CARD10, COL8A1, CD82, SLC15A3, PRELID2, SBSPON, ENDOU, ITGA1, RECK, COPZ2, FGD5, OAS2, VASP, ISG20, SLC38A3, SYTL4, SLAMF8, FMNL3, SCARB1, RAI14, KIF12, GGT5, FAM43A, SLC2A10, PAWR, ANKRD23, AQP9, PLTP, INPPL1, FGF6, GCNT1, LAT, TAPBPL, ABCB1, TMEM51, FBP2, GPCPD1, FOXD1, SELE, ECI1, TPCN2, PLA2G2F, LMOD1, LAMB2, ADCY4, MAP4K2, SMAD6, A4GALT, CLDN3, RASD1, ANO1, TGFB2, MTUS1, NET1, BCL3, NOS2, PDLIM5, PGLYRP1, SORBS3, RHOC, ZC3H3, LPAR4, PML, ENG, SUCLG2, SYT15, ALX1, LCP1, LRRC32, MSN, CDC42EP1, CDCP1, GBP7, ADGRF5, IL17RC, AGRN, SLC12A7, FGG, EPPIN, LRRC8C, DAB2, MTARC1, FHL5, FURIN, TTC23, NIBAN2, TMEM123, YES1, UBTD1, REG3A, CNGA2, FZD5, PAPLN, GARRE1, ABCG2, INPP5D, RASSF3, SOX7, MANSC1, ACTA2, KIF1C, SLC6A6, GPR143, USP53, PMP22, MYL11, COBLL1, PDE5A, MAFK, TAPBP, TRDN, BTC, CD46, PRXL2C, HKDC1, CSPG4, ENPEP, RIGI, SLC25A42, PRSS23, ZNF541, ROBO4, NR5A2, PALM2AKAP2, MPZL1, POLK, FKBP6, NTN5, PARP12, SFT2D2, TCEA3, RIN2, TCN2, CYP24A1, POF1B, SERPING1, LIMS1, PPFIBP1, CES5A, CYTH3, KLF11, CTTNBP2NL, DYSF, FOS, CHST14, N4BP3, ARL4A, PRR5L, CSRNP1, ALAS1, HSD3B7, YBX3, CDC42EP4, ARPC1B, TNFRSF10A, BTNL2, ACE2, RRAS, CHMP4C, PDGFRB, BAMBI, FGR, PON3, COL5A3, HIGD1B, LAMC3, RRH, NOTCH3, ABI3, SYNPO2, STK10, ARHGAP29, PLA2R1, ZMYND15, TCAF2, C1orf226, ADAMTS16, PCDH12, APLN, CCR8, FOXF1, TAX1BP3, IFNGR1, SHE, WWTR1, PTPRK, CRACR2B, ALPL, SLC31A1, FAM114A1, NAALAD2, TLN1, RSU1, TNFRSF25, OR52N4, EGFLAM, PTGDR2, LAMA2, CALHM2, TMEM71, SLC25A53, POU2AF1, LRRK1, SP140, AXL, MCIDAS, PTGES3L, SLC44A4, MAMSTR, NBEAL2, PDK4, GRIN2C, REM1, COL18A1, RAPGEF4, DENND2B, SP6, GJC1, PPP1R12A, ENTPD1, ITPRIPL2, ESYT1, GGT1, STAP2, CTNNA1, NAB1, CALCRL, RGL1, TIE1, MYH7B, FLNB, BOC, ETS2, EPHX3, MBOAT1, TINAGL1, SIGIRR, CYP26C1, TRIM47, PLCE1, UTRN, AKAP8L, VTN, ETV6, LMBR1L, MYLK, TRIB3, IRF6, ACACB, ASPN, EPHX1, MMP7, BTG2, JAM2, KCTD10, SLC26A2, TNS1, SIPA1, DDR2, SOX13, SLC22A12, THNSL2, MAOA, STRA6, OLFML2A, CCR2, CLEC1A, EMILIN1, NAPRT, EMP1, TBC1D4, RARG, TAGLN2, CHD1L, PNPLA2, SLFN5, GADD45B, ACTN1, FOXF2, RASL12, AXIN2, CCR3, ACER2, GARIN4, VCAM1, RIPK1, PLEKHF2, AP1S3, GATA2, PLD1, CASP6, RAB13, PRICKLE3, ANXA4, NFKB2, SERPINB6, EIF4EBP1, PHLDB2, PLXND1, VAMP5, TMEM109, CAV2, ECM1, KRT26, IRGM, RELL1, EML3, SERTAD1, ARAP3, ARHGAP31, ARHGAP27, GPRC5C, NPHS1, CNOT12, CCDC125, RHBDL2, TOR3A, PLAUR, GCNT4, SLC12A4, NOTUM, TMEM38B, NEK7, TBC1D1, EMP2, HELZ2, CCM2L, NEDD1, VASN, LTBR, NFKBIZ, SYNGAP1, POLG2, SEMA4C, FAP, THSD1, CD93, CD5, PLEKHG5, TAP2, MGP, KIF26A, SNAP23, RFX2, CTBS, ATP10A, ELK3, HBP1, DPY19L4, PROM1, CAST, SLC16A4, SMTN, FCGRT, MAP3K3, MMRN2, NFATC1, CBFA2T3, HFE, GDPD3, CRIP1, GBP2, HSPB2, SLC35F2, ABCC4, IL22RA1, TIGD4, FBLN2, GPR4, ANXA2, EVA1A, CTDSP1, ARHGAP42, SPO11, GUCA2A, PCDH18, ZAP70, SGPP2, MYCT1, SH2B3, ASAP3, MYOZ3, TLCD2, GRIN3B, UBE2L6, ANGPTL4, ARHGEF5, ATF3, TMEM154, SGMS1, SPTBN1, ADAM10, RNLS, IFIH1, KANK4, CXCL12, CCDC102A, PI15, CD151, ZFP36L1, TMEM44, OR2AG2, RAD54B, UNC45B, MARK2, PITPNM2, PLCG2, SLC6A20, GCNT2, GIMAP4, CRISPLD2, IL27RA, RHOA, ATP1A2, PLS3, SNX9, FAM209B, FXYD5, LTBP4, FAT2, CAPG, WDR64, TUBA1C, CDC42EP5, DTX3L, KITLG, TRPM6, CYP27B1, MARVELD2, PRRX1, SH3PXD2A, GNAT1, TNFRSF1A, NID2, PAK4, KCNE3, ATP1B4, ITGB1, RARA, TGIF1, MYBPHL, YAP1, KANK2, WASF2, PON2, ATF5, RCSD1, MSRB3, MYL12B, GNG11, CCR10, ASB2, TMCO5A, PRICKLE1, IL2RA, F11R, FOXC1, VANGL1, BPIFB1, B2M, SLC19A1, ST3GAL6, TRAF5, FLT3LG, PLSCR4, PTGER1, INHBA, MAX, S1PR1, KLF4, GBP3, LRATD2, SLC25A24, TPRG1, WNT16, PTPRG, TMEM252, TJP1, TRIM25, WNT5B, CFAP77, SOX17, DOCK6, LAMB1, LIPE, BCL6B, UNC13D, TECRL, RP1L1, CRYBG3, EPS8L2, OSTF1, RNF144B, SASH1, DNAAF3, HERC6, ADAP2, RAB11FIP1, KLF10, ACAP1, B4GALNT2, FAS, STARD13, DENND2C, SGK1, EPHB4, BRICD5, MLPH, ITGA7, TCF3, ANKRD37, GSDMD, RERGL, LGALS3BP, CIMIP2B, EMCN, DMP1, ST6GALNAC3, CD274, SLC34A1, TAGLN, IRF1, SETDB2, FERMT2, ATP13A5, MGMT, NFE2L2, KANK3, HJV, FOSL2, PLSCR1, LIPC, FKBP7, PAPSS2, ECE1, FCMR, PGF, TNFSF8, NODAL, HSPA12B, CMKLR1, RELA, CHRNB1, MAN2A1, TAP1, IRAK2, LYN, GOLIM4, LIPH, ZFP36L2, LARS2, PRKD3, ZBTB2, AGER, IER5L, PROS1, CSGALNACT2, PTGS2, RASGRP4, CPT1A, MYH9, CPNE9, PIK3C2A, ISG15, BMAL2, HGF, SERINC3, WDR76, MOSPD2, TNFAIP8, IL27, APOLD1, CLDN5, KCNJ2, TFPI, MYOCD, PDE6C, ABLIM1, CAPN15, TMEM140, CDH5, NAPSA, TBX3, OASL, SLC19A3, FRMD6, COL20A1, STOM, VAMP8, CASP8, CRTAP, COL6A6, H2BC18, DMC1, AP5B1, AFAP1L1, ITPR3, RASGRP3, CASP4, RAB29, ACADL, H6PD, XDH, SERPINE1, FOXL2, HEY2, OSMR, LAMA4, GLIS3, RAPGEF3, SLC2A1, SLC22A8, LOXL4, CDKN1A, PRDM16, PLEC, CDC14A, TNIP1, CD8A, NR1H3, CLDN14, GNGT2, IFITM2, F5, SLC43A3, EGFL8, INSR, ATG4A, RHOD, TFEB, PARP3, DUSP2, PIK3C2G, CPB1, IER3, ALPK1, DENND4C, IL10RB, IP6K3, ANXA5, EPAS1, TNFAIP1, PDZD2, SLC38A11, CEBPB, STAT1, KLHL6, GJA4, PIR, KLHL38, BCAM, FRMD4B, PDLIM1, AKAP12, REST, FILIP1L, RCCD1, ALX4, SPATA6, IFI35, INF2, DUSP1, PLEKHH2, LMCD1, RBMS2, FAR2, NOSTRIN, AFAP1L2, TNFSF10, PHACTR4, ITGA6, NKX2-4, PALD1, BAIAP2L1, IL17RD, CCDC141, NDNF, CTSH, CTNNA3, STARD4, PARVB, CORO6, MDFIC, LIMD1, CNOT6L, EVA1B, PLP2, MAP3K11, FAM78A, PIK3CG, TMCO4, ADAM15, RTP4, ATP2A3, PECAM1, PGM2, SNTB1, MCL1, PPM1J, JAG1, VSIR, FAM217A, HIP1, CD69, CIROZ, TJP2, LUZP1, CDKN2B, WIPF1, TNFSF12, TNS2, MARVELD1, JAK3, PPP1R3C, TBX1, NCKAP5L, KIAA0040, AIPL1, FZD6, ATP8B1, AOPEP, OR2F2, RIPK2, C11orf96, MAGIX, ST3GAL1, ARHGDIB, JUN, SLC10A7, ARHGAP18, ADGRA2, PPIC, EEF2KMT, DRAM1, ZFP36, MYO10, ZBTB46, PRKD2, GPR132, TMEM220, ANGPT2, PTPRR, TMEM150B, MIF4GD, TFPI2, IRF2, MYZAP, PEAR1, RHPN2, GOLM1, ALOX12B, SPARCL1, ANXA3, MYOF, PSMB8, POLE2, ECM2, TMEM200B, DMRT3, CP, DIO1, CCND1, DAP, LIPA, PRCP, LMNA, NID1, FAM20A, ALX3, SLC39A8, COL4A1, PTGIR, PRSS57, LRP5, PYROXD2, ANGPTL2, OLR1, DEGS2, LCN2, TRPV4, MNMIP1, TEC, IL1R1, SLC3A2, FGD6, FLT4, TLR3, TRIM56, NDRG1, STC2, H4C2, STING1, TGFB3, IFNAR1, ART3, ITIH5, TIMELESS, MXD4, SCARF1, MYO1H, TPK1, NOTCH1, CRTC3, TMC7, SATL1, COLGALT2, RRAD, SERHL2, FRK, ELF1, ALS2CL, SMAGP, CCN1, BNIP2, TIAM1, BMX, GRB7, NRROS, LMNTD1, SLC31A2, KCP, GPR20, SEMA7A, DNMT3B, HAUS6, FSTL3, LLGL2, ADAM30, RGS5, KCNQ4, PNRC1, SWAP70, HDAC7, ATOX1, SH2D3C, PLAC8, NOS3, NEUROG1, DEF6, PELO, CUX2, GPR160, FLNA, ITPKB, TMTC3, JUP, DMD, RIN3, ST14, NFKBIA, VSTM4, TRAF3IP2, NFATC4, IGFBP3, DHX58, UACA, LPAR6, ACOX2, IFI44, CDC42BPG, NCAPH, OR4E2, TTC24, ADAMTS15, HES3, PLEKHG2, MYL6, CYYR1, CH25H, SLC23A1, AQP11, TIRAP, CCNA1, CTNND1, LGALS9B, RALB, C1orf198, GINM1, MCAM, DOK4, HSPG2, KCNE4, IGFN1, STOX1, RELB, TMPRSS11A, MAP3K8, LY6E, ALDOB, ZNF385C, SLC39A10, PIK3R6, PLA1A, GPSM3, LAMA5, HABP2, MEOX1, EOGT, RNF183, C1QTNF6, APOBEC3B, VIM, LNX2, DPPA4, CD38, C11orf65, LDLRAD3, MVP, LAYN, XIRP2, VCL, EPHA2, ADCY6, EAF1, EDN1, SBNO2, MFNG, RGS6, ETS1, AP1M2, VSIG2, C11orf16, CCND3, SEBOX, KLF3, DKK2, ANXA1, ZC3HAV1, SOX18, MYD88, PRRG1, CYP4F8, MERTK, UPP1, PXDC1, MYH13, TM4SF1, METTL24, TGM2, NPEPL1, SMIM3, VWF, FLI1, ITGAL, C14orf180, SLCO1C1, CDK6, CDK2, TNK1, LRP10, PTP4A3, MEGF6, ARHGEF15, CPEB4, SLC16A9, AFF1, TMEM72, ECSCR, CSRP1, FZD4, APLNR, BAZ1A, TOPAZ1, MUSTN1, RARRES2, BCL2L12, RPL3L, JPH2, MMRN1, LRCH1, PLBD1, TFRC, ITPRIPL1, F2RL3, ZIC5, DAPK2, ADAMTS8, TOR1AIP1, CCDC3, CLEC14A, MCC, OR51E1, SIRAL2, GNAI2, TMEM82, ITGA5, CGNL1, CCHCR1, SLC40A1, PDE8A

Column: 41380_2022_1621_MOESM2_ESM.xlsx-S1-gene_sets-Hypothalamic_Dopaminergic_Neurons
Caption: All **1**  Supplementary tables
Genes (1596): NPY2R, MGAT4D, REC8, FLNC, GUCY2D, SYT6, CD2AP, DTD1, KLHL30, IL17RB, KCNN4, PRR29, REP15, TIGD3, NPR2, KRT17, SLC35E3, STYK1, CREG2, MITF, GMIP, IKBKG, DAPL1, ZSCAN20, CDHR1, C9orf50, SMG5, PNPO, FAM43B, IDO2, SAMD4A, RTP1, KHDC3L, EMB, TMC4, ACOT11, PRXL2B, PALM2AKAP2, ACER1, PRR16, ARL2, BRS3, TMEM248, PREPL, ZNF416, ADGRA1, RABAC1, SCCPDH, AK4, AS3MT, MET, CPN1, P3H4, SCNN1A, TMPRSS9, LRRC36, SP140, ZNF382, DPEP2, STK26, FBXO2, ADAMTSL2, PLXNC1, NXPE3, CCKAR, SIX6, MEFV, IFT70A, CD274, CDC73, RANBP6, SLC45A1, UNC5D, HSD17B2, LRPAP1, LIPI, ALG9, DISP1, TTC34, CDK18, TEKT1, MUC2, SSBP4, RASSF6, PPOX, CRPPA, PLAGL1, NDP, IP6K1, SYT13, KCNN3, HTR2C, SLC9B2, ST14, PTCHD1, BCAT1, BEX1, PHOSPHO2, ETNPPL, CDHR3, GAA, ICAM4, SYF2, CLSTN2, C3orf62, CATSPERD, HOATZ, CCDC148, AVIL, CNNM3, CHST12, IQUB, FGF14, TRIM66, ADRA1A, RSPH14, P4HTM, LYPD4, UBE2Q2, FOSL1, IRAK2, CALML4, EHD4, SH3BGRL2, ASTE1, FOXJ1, SQSTM1, BCAM, CHSY3, CHRNA3, DNAJC5, ARHGDIG, CIBAR2, PRR19, OOEP, ACOT4, UEVLD, CAMK2N2, EIF5A2, ZDHHC5, AMY2A, PCDHA2, UBAP1L, GPR4, ALKBH7, NEK4, KLHL14, TMEM132C, SLC10A3, ATXN7, UNC80, TMEM130, EFCAB12, HTR7, SYT9, MUC5B, FAM209B, ABHD8, MSLN, COXFA4L2, PM20D2, ATG2B, PCDHA4, TRABD, ALDH4A1, AP4B1, GALNT16, ODAD4, TXLNB, TSSK6, NECAP1, FER1L5, F2RL2, RBM24, TTC39A, DNAJA4, ADAMTS19, GLS2, SCUBE2, SCG2, CHRNA1, C17orf75, ANKRD66, COLEC11, DYNC1I1, LAMB3, CACNG5, EFCAB5, EFNA4, UBE2G2, LGALS8, CFAP141, SLC36A4, TPTE2, TNS4, BLK, FAM149A, PGR, GAN, PAIP2B, RAP1GAP2, BEND7, TWIST2, TAPBP, CACNA2D2, TNFRSF9, PAQR6, C19orf81, CCDC91, GPR75, CLEC11A, FBXO33, NIPAL3, TMIGD1, AGBL4, TNIP3, WDR31, SURF1, KXD1, CSTF2, C12orf43, CD300A, L3MBTL1, USP27X, CNOT11, C7orf57, KCNT1, ASB1, AMPD2, C5, MAMSTR, ZBTB46, INSM2, ERO1A, CDH7, DCP2, BCS1L, TIMD4, DNAJC4, ALG6, HAUS2, FLYWCH2, TMEM179, TOP6BL, HS3ST3A1, IKZF3, DPP6, SYCP3, ODAD2, SLC25A41, NODAL, CD99L2, NALCN, ZMAT1, KCNK18, AURKC, DNAI1, SCN4A, CD200, SNX21, CPT1C, DRD2, OR51B2, ENPP3, SYNGR3, HTR1B, PKDREJ, CSRP3, PIK3R3, TH, DSC3, KLHL42, MYL6B, ANTKMT, FLYWCH1, PHYKPL, CTXN2, P2RY1, PIK3IP1, PITHD1, TGM6, HACD3, KCNC2, GPLD1, NANOS2, RAB11FIP4, PEG3, MINPP1, ST6GALNAC6, SIRT5, CRIP3, SLC27A2, PAM, DLG5, STEAP2, GOLGA3, FCMR, EFHB, SIGLEC1, FXYD6, PURA, RORB, TANGO2, QPCT, ENTPD6, STYXL1, GEM, SNTN, CACNG8, ZCCHC18, PCDHGA3, CHST9, DZANK1, DOK6, KCNMB2, BRAT1, AGBL3, KRT19, RASAL3, PSMC5, OPRL1, NUP42, USP51, KIAA0586, N4BP2L1, INPP4B, DNAH5, MTRFR, ACHE, PTPN7, ZCCHC12, FRS3, ST8SIA1, SLC23A2, ADISSP, STRC, KDM4D, ITGB7, GABRQ, TSNAXIP1, ROGDI, SNX32, CXCL17, GRIK3, ARL6, CDH18, AHCYL2, USP11, TM4SF5, GUCY2F, IPO7, SH3KBP1, GASK1A, TSPAN17, SGSM1, SLC9B1, DPPA2, RASSF8, DCUN1D4, SLC5A9, TRHR, PLAG1, ASB14, CMAS, NAP1L5, SLC23A1, SCN2B, ATMIN, ASCC1, RHBDD2, ABCD4, HOGA1, CNNM4, OVGP1, GCH1, FBXL13, MREG, SCN9A, C8orf88, ZNF451, ARHGAP6, ARHGAP36, DLX2, UFSP1, MAPK15, LIN9, PLCL1, CHRM2, C11orf97, AMIGO2, PCSK4, PELI3, CA1, CGN, RELL2, TMEM53, LONP2, SNRK, KLHL32, TTC16, GPR161, SFRP5, KNTC1, GRIK1, LRRC41, DNAAF10, GPC3, ARHGEF17, MBOAT7, GORASP1, GABRB1, CACNA1F, CREBRF, LRRC18, DOC2A, IRGM, PI15, GNG4, MINAR2, MORN5, CD46, COG1, PLCH1, CBLN4, SPINT2, DRC7, RHOV, DNAAF19, PSKH1, ZBTB9, PLCXD3, CREBL2, GDPD2, FAM151B, PAQR7, RIT2, PTH2R, GPR180, FSTL5, TMEM255A, FHL1, KLHL41, C2CD4C, PTX4, MTHFD2L, AGT, ABHD14B, ZNF398, NIPAL2, KCNV2, PTPRO, CFAP43, BPHL, SLC26A3, SYT4, PEX7, MAGEE2, CEP43, CERS4, RASGRF1, PFN3, SNCG, IFT52, NEK5, SLC16A11, ARAF, TMEM269, SPTSSB, PKIB, ATP6V1C1, RTP2, DSTYK, PCDHB7, ZNF23, FANCE, SLC46A3, TNNI3, MAVS, USP9Y, GABRG1, HABP4, GADD45A, DNAAF11, VAMP4, ST6GAL2, PPM1F, GNGT2, CD83, DLX1, ARHGEF15, RBP3, HCN4, ZNF280B, ATP6V1B2, PALLD, CLN5, AARD, SLC25A47, STAMBPL1, ZC2HC1A, NPFFR1, RSPH6A, TTC38, TUBA8, TBC1D30, MYBPH, DUSP26, LANCL3, MYO7A, NPAS4, CIT, UBXN11, ADCYAP1R1, GRB10, DRC2, PHTF1, TMX2, CCPG1, MAP3K15, TPRA1, GAST, JPH2, POPDC2, KRT23, GABRA3, RFX2, FANCD2OS, MUL1, RAD51D, CNTN6, CFAP57, VGF, CLDN9, ACTMAP, TTLL9, BMPER, RNF25, KIZ, CLCA1, MAP3K4, ITGA3, CCDC40, LRRN4, VILL, BAG4, PLEKHB2, LPIN1, TAF10, DIAPH1, HSF1, GRPR, C4orf33, ABAT, MRGPRE, ARL3, ANKRD13D, RESP18, RASGEF1C, FGF23, SCGB3A1, TTC39B, POMC, OPRK1, DNAJB2, CDH23, GSDMA, AIDA, TRAM1L1, EPHX3, NFU1, AMHR2, ZMYND15, WDR93, RCL1, SLC25A14, PRKACB, ANGPTL1, PPM1M, PARVA, SLC18A2, VSIG8, LRCH1, COPG2, ZNF667, PTPRQ, CMTR1, THEM4, ATP2B4, TPCN2, TNFSF8, GET1, ZNF764, CFAP90, GLCE, HHIPL2, AHI1, RASGRF2, FBXO10, SPATA46, SDHAF3, NADSYN1, IZUMO4, KLRG1, HSBP1L1, BAMBI, ZNF449, TMX4, RELT, PNMA8A, FADD, CD2, RASD1, RSPH4A, DLEU7, AGTRAP, CALY, CYP4X1, PIANP, GP5, MAGEL2, SUPT3H, DSG2, C19orf44, NPY5R, TMEM192, MFSD6, CFAP53, CFAP45, ACTBL2, TSPAN33, PLIN5, CCDC169, RND2, EHHADH, RBFA, ALKBH6, USP13, NUB1, IL4R, RGS11, SMIM5, ABHD10, TMEM132E, ARL2BP, NDST4, H4C15, LGALS3BP, SPATA17, CRB2, ANKRD34B, DNAH1, C12orf56, MICU3, SNAPC1, MAP4K1, MOK, TRO, AMDHD2, SLC35G2, HEXIM2, TTLL11, FAM217B, RAB3B, KLHDC1, RABL2A, ATP8A1, RAB13, ZWINT, PRDM10, FNDC11, MARCHF10, CRYGA, DIPK1C, ZCCHC17, SCN5A, BORCS7, SERP2, SHFL, OTOF, CLTB, BRINP3, DET1, UBXN10, SLC41A3, NMUR2, DNAH10, RPUSD4, GADD45GIP1, PPP1R36, DHTKD1, CPEB1, TMIE, TMEM215, LHFPL5, HINT2, RNASE6, AFMID, UNKL, LINGO4, QNG1, SMIM17, CREB3L3, CLRN2, ASB4, WDR27, XPO5, CYB5D2, HSPA4L, ZNRF4, ZNF354B, PPP1R3B, CTNNA3, PLCZ1, MOB3C, PCDHA1, SCOC, DUSP28, RRM2B, PLAAT1, HSPB6, KCNH6, SNAP47, RGS9BP, OLAH, TOR4A, MTARC1, QRFPR, FREM3, MRPS14, MSANTD1, CDIP1, SPSB2, LIAT1, CEP112, SERPINA7, DPYD, HDAC8, MEIS2, PDGFA, TECTA, SEBOX, WDR5B, LRRC46, ISL1, TCEAL1, CFAP70, SLC30A7, PDE4C, SERGEF, KLB, STMND1, DEUP1, OPN5, ZNF687, ZBBX, ZNF804B, UTP15, CLHC1, TP73, LRRC43, BRME1, HOXB9, TACSTD2, KATNAL1, TENM2, QDPR, CFAP65, GPR101, CDC14B, LY6H, GPR61, C2orf80, MTNR1A, AK7, ANKEF1, OGDH, KLHL3, FUCA2, NSFL1C, AP5B1, TMEM9, GRHL1, NENF, RCN1, CLIC3, PODNL1, C19orf12, LRAT, CHRDL2, NHS, SKAP1, SACM1L, UBE2E2, PRTN3, GRIN2D, ITIH3, DCST1, DRC5, DNAI4, CFAP410, SLC32A1, FAM185A, MAP10, TEAD3, HSPA8, SUSD2, KCNJ14, H4C14, ANKRD24, PPP1R13L, THSD7B, DACT2, ACSS3, SCNM1, PTPN20, EME2, S100A10, HDAC11, DPH1, IGSF1, FREY1, CTU1, TMEM25, STK33, NAP1L2, WHRN, PNMA8B, SSTR5, PWWP3B, LIN28B, FAIM2, ADH7, ALDH3A1, CCDC160, KRT18, KRT27, RCAN3, VAT1, LRRC23, BEGAIN, CIITA, GALNTL5, MEI4, TEX22, SLC6A7, PNMA1, VDR, DYNLT5, ITPKB, SLC25A33, ARHGEF16, PPP1R26, PARM1, SYCN, C17orf67, SDF4, HSPH1, ACE, SIT1, FAM120C, SAMD11, PIERCE1, ARX, NUDCD1, OCIAD1, TNNT2, GPR68, PLA2G4D, NPHP1, HNF1B, EXOC3L4, OLFM3, TGM1, ESR2, STPG1, C14orf39, CROCC, OTOP3, GPANK1, RADIL, AGR2, KIF6, CMKLR2, FBXO44, NHERF4, NAT2, B4GALNT4, CYP27B1, RXFP3, CYYR1, TRPM6, SV2A, POLI, COG7, PCBD2, DNAJC12, TPRG1L, PRMT2, MMP25, TSPYL1, MRAP2, HTR1D, CCDC180, POMGNT2, BLCAP, SELP, KCTD16, ASB8, ZDHHC20, RSPO1, ELMO1, C20orf96, NUDC, ADCY7, MARK4, TOMM34, RBM46, DOK7, PLEK2, ENDOD1, CFAP263, PRKACA, FOXO4, HTATIP2, EML2, C3, NEIL1, CALB2, GPRASP1, UHMK1, ZPR1, PKHD1, KRTCAP3, GRHL2, WNT11, SLC46A1, TNFSF13B, TSHZ2, RXYLT1, TTC9, FAM120B, TERF2IP, SYN2, CFAP52, OAZ1, GRM8, CCDC92, PEG10, NRSN2, CHODL, CNNM2, PNMA2, DDO, SARNP, TTLL4, SPEF2, PLCB4, RGS22, PRDM12, OCRL, TM4SF4, PKD2L2, SHQ1, KCNK3, KCNC4, TMEM186, GADD45G, BSCL2, TRIM23, PEF1, ADRA2C, SCN7A, LIN7A, SPMIP8, MYPN, PHACTR2, CDA, DDC, RLIM, SNX17, SLC6A15, SIRT4, SIM1, USP8, F12, CLDN23, M1AP, TRPV2, RNASEH2C, AGAP3, PTCH1, IL21, PCDHA7, LPAR2, ADGRG2, MAOA, HR, NRIP2, PCDH11X, DORIP1, SBK3, TEAD1, TBC1D10C, PFDN2, AGPAT2, GTSF1, PODXL2, SAMHD1, ARRDC4, ROR2, FNDC3A, TMEM86B, TICAM1, FBXO4, DNAJB1, ZNF474, NGB, CARS2, VWC2L, NEK1, ESYT3, FOXR2, ERLEC1, TRPM2, RAB9B, ATP8B3, SLC12A3, TRPC5OS, ZFP92, ESR1, ETV1, TANGO6, STX1B, GIPC2, NRL, GABARAPL1, DLX5, TRPM4, MZF1, TEKT4, RPS6KA2, DNAI2, DDX31, MAPK12, MOGAT1, C10orf90, AMIGO1, ATG16L2, SLC26A11, DPCD, SLC1A6, RBM43, DTD2, BPNT2, CCDC78, RWDD2A, CAMKK1, CDHR2, RERG, SLC6A11, FAM216B, BBS4, SNX10, ATG9B, ANKRD55, LRRN4CL, SEC31B, MACROD1, C14orf93, WDR6, PTH1R, KCNA3, CRYBB3, ARL11, PRR15, ANKRD42, ZNF575, WNT4, FLOT1, EFHC1, CEP350, JCHAIN, DUS2, TEKT2, IFT22, CBX7, ACTRT3, JAKMIP3, GREM2, SPAG17, PHLPP2, SLC39A2, TERF1, TSPO2, DRC11, DGKK, BID, SEC22C, CHGA, ATPAF2, PYM1, OR6S1, MYCBPAP, KRT8, RAB27A, TMEM117, BBS12, LIPT1, PAOX, OR6C2, TRPM1, FUZ, HAS1, HSPB8, RTBDN, AKAP14, NT5DC3, HSF2BP, MED26, UBE2O, PGRMC1, GLI1, FKBP2, EMC9, AVPR1A, MOAP1, FNDC9, KYNU, NUDT12, SPMIP6, NELL1, CRHBP, RALYL, GNG13, BEAN1, TM2D3, SLC1A7, THBS4, LHFPL3, PGM1, PRRG4, SEC14L3, TUBG2, USP29, ELAC1, GLRA1, ZNF275, OPRD1, ITGA11, GARIN2, RAB27B, RPGRIP1L, CCDC146, CGREF1, CHIC1, ZFYVE9, ATP2B3, DTHD1, IGSF8, ADAR, TCEA2, ACR, HIGD1C, CSTPP1, IGIP, FLT3, KCND1, SDC2, RPUSD1, SESN2, VMAC, ZNF438, FNDC3B, PCBD1, USP30, GRSF1, GRIN3B, RPGRIP1, DRC3, STAT5B, KDM5D, KHNYN, UNC13C, DDX28, PPP1R17, FBXW10, TXNRD3, ZBTB3, BPIFB1, MAP1LC3A, PCDHGA8, CFAP97, TMX1, PPIP5K1, BCAP29, SCGN, SLC39A9, GNAS, TTLL6, RHBDL1, KCTD8, OXSM, CYB561, RD3, SNTB1, TEX2, C7orf25, OPRM1, GFRA1, GK5, TECR, LTBP3, PAX6, RND1, PCGF5, MDH1B, CDH15, BICD1, MRGPRD, DUSP22, PTPRE, FASTKD3, CACNA1S, POLR3GL, POLD4, GHRH, ETHE1, GPR45, HS3ST5, CCDC28A, TDRD5, LOC728392, LHX8, POLR1A, SYT17, ARSJ, TIMP2, FASLG, SLC38A6, NEGR1, EPB41L4B, ALDOB, NAT9, TDRP, RDH12, ABHD12B, ARHGEF18, GARIN4, SMYD3, TRIM45, TRMO, AKR7A2, MATCAP2, TRMT112, ETNK2, MSMB, SGPP2, PDXK, FHAD1, GAD2, MAP3K5, PRLR, RAPGEF6, NEIL2, EGFL8, ANKK1, BDKRB1, MEOX2, SLC7A3, KLHL7, FAM169A, TMEM91, SUMF1, PKD1L2, CELF4, CIB2, TERT, PTCH2, SNX8, NFATC2, PBX4, TSPAN4, CTSF, NMBR, ADCY8, TAF9B, LGR6, RAB36, TCTN2, CCDC73, SPRYD3, KCNJ5, HTRA4, NTHL1, EEFSEC, VAT1L, CFAP47, MINAR1, SAXO4, NR0B2, SP8, TTC29, FKBP14, ZFR2, ZDBF2, ITGA2B, RRAGA, TRIM14, COMTD1, PITPNM3, PPEF2, GSTO1, WDR41, ERICH2, SMOC1, P3H3, P4HA2, ASS1, CTXN3, ARHGAP27, SSTR2, POU5F2, COG8, SLC50A1, TBC1D22A, EIF1AX, GFRA2, DNAAF1, HAP1, HPRT1, LAMC2, DRC12, BAIAP3, PIGK, GLB1, DRAM1, DDX3Y, CAPS2, HDC, DNMT3L, C16orf54, QTGAL, PCSK1N, MCHR1, TRIB3, CCDC157, RFX1, SARAF, OTOGL, TSPYL4, PNLIPRP2, TAPBPL, DNAJA3, RRP8, CNTNAP2, TAC1, AWAT2, PNOC, DNAJB13, DNAJC27, SAMM50, COCH, CCDC82, TMEM59L, SH2D1A, CIART, CACNA1I, DYSF, MORF4L1, PRLHR, FGF7, MEIG1, CCDC150, DISP2, TTC23L, PPM1J, NKPD1, PILRA, PNCK, CNDP1, KISS1, F5, USP45, MNMIP1, GPX3, TRPC7, TMEM176A, HAAO, ASPDH, SACK1A, PNMA5, DCDC2, NXNL2, ARHGAP26, DNAI7, S100PBP, ACOT12, SSTR1, PDXP, ANKRD26, KCNH2, VWA3A, TCTN1, PCED1B, CHL1, BST1, DUSP9, ANKRD35, STX4, PLBD2, TRIM26, CCDC17, CIMIP2C, ZC2HC1C, ALS2CL, CIMAP3, LRRC71, KSR2, ENDOG, RFTN1, ALDOC, BEST2, CORO2A, BBS2, PRKAR1B, CFAP91, RPRD1B, NOXA1, APOA2, PRPS1, PI16, KCTD9, ENO4, NUDT17, COPG1, MALL, TCERG1L, ATP6V0E2, PMFBP1, ST8SIA6, RPS6KA3, AGXT2, VPS41, SAT2, TEKT5, TATDN3, MAP7D2, IGDCC4, GOT1L1, MELTF, SCARA5, TMEM200C, SYCE1L, WDR89, NFKB2, GNB3, CEP120, ANKRD6, ERN2, OR6C65, ANKRD9, ARHGEF37, SERPINB5, HS3ST6, SIX3, THAP1, GIPC3, G6PC3, FKBP3, SRXN1, PINK1, GPR149, USH1C, TRIQK, BBS9, PRRG3, DYNC2H1, PTPRT, ZNF483, AP1S3, HRH2, C6orf136, SDR39U1, NDN, UCP2, RSPH9, PTGER2, RCAN2, FAM229A, PCDH17, VAMP1, GFRA4, SYNGR1, SMIM19, TAS2R1, VWA5B1, C22orf23, FFAR2, SLC35H1, LONRF2, TNNT3, SEMA4D, PGAP1, IMPACT, HPCAL1, EML6, KCNA5, TMPRSS7, CD59, LRRCC1, GOT1, OGFOD1, INPP1, FSIP1, CITED4, SDHA, KIF17, LRFN2, ATP1B4, DONSON, MCFD2, STAT5A, CAMTA1, SESN3, CEP164, SPRING1, CRYGN, GAL, TSR2, SLC35D4, SLCO4A1, KRT20, ECEL1, RUSF1, RNF8, PHLDA3, RASSF10, GKAP1, TMEM26, CDH10, NARS2, KANK4, INSL5, TPPP3, SAG, SLC30A8, SPTLC3, VSTM2L, SMIM1, HCK, CFAP221, MUC13, CAGE1, FSTL3, PNMA3, PRKG1, BNIP5, SLC25A15, ALDH1A3, MGAM, GRM4, PLD3, METAP1D, EPM2AIP1, TMEM219, TMEM106C, METTL22, APOBEC2, TSPYL2, FN3KRP, CYP39A1, HLA-DRB5, LDHD, TMEM120B, OSR1, NEK11, GCK, OPN1LW, CPB2, CLSTN3, IGSF9B, CD80, ONECUT1, LAT, ACACB, STIP1, SMAD9, SPATA9, RGS16, GNL3L, HPS1, SLC5A5, TCEA3, CCDC33, CCDC87, SORD
